Paper: PMC7432006
Source: Rummagene, which extracts columns of genes from supplementary tables. Genes are given as human symbols even where the study used another organism, and not in the table's order.

Column: ijerph-17-05493.nxml--Gene_s
Caption: values in the promoter region of the WTC exposed subjects compared to unexposed subjects (**Table 3**)  Methylation values of known tumor suppressor genes in the WTC-exposed (WTC EHC) cancer-free subjects compared to the unexposed cancer-free subjects (NYUWHS)ATMBCL11BCDK6CDKN2CCLYDIDH1JAK2NOTCH1NF1NUP98PALB2PTENSOCS1TCF3TSC1TSC2WRNCDH11MEN1RUNX1SUFUTNFAIP3SDHDMLH1
Genes (13): ARHGEF7, CDCA7L, BMI1, USP12, SPTBN5, OSGIN1, ZFAND6, CHD8, USF1, BCAS2, UBXN8, EEF1A2, DDN

Column: ijerph-17-05493.nxml--Gene
Genes (23): WRN, CDKN2C, NF1, BCL11B, NUP98, PTEN, RUNX1, MEN1, SUFU, SDHD, MLH1, PALB2, IDH1, CDH11, TCF3, SOCS1, CDK6, ATM, JAK2, TNFAIP3, TSC1, TSC2, NOTCH1
